Paper: PMC12053562
Source: Rummagene, which extracts columns of genes from supplementary tables. Genes are given as human symbols even where the study used another organism, and not in the table's order.

Column: 41467_2025_59442_MOESM3_ESM.xlsx-Supplementary_Data_2-Unnamed_7; 41467_2025_59442_MOESM3_ESM.xlsx-Supplementary_Data_4-Unnamed_2; 41467_2025_59442_MOESM3_ESM.xlsx-Supplementary_Data_5-Unnamed_4; 41467_2025_59442_MOESM3_ESM.xlsx-Supplementary_Data_7-Unnamed_4; 41467_2025_59442_MOESM3_ESM.xlsx-Supplementary_Data_8-Unnamed_4
Genes (131): ABCB11 ACVR1C ADCYAP1 AK5 ANK1 ANO1 AOPEP APOA5 ARAP1 ARHGAP42 ARHGEF15 AS3MT ATP11A AUTS2 AXIN1 C2CD4A CALCR CAMK2B CDC123 CDKAL1 CRHR2 CRYBA1 CTBP1 CTXN2 CUX2 DACH1 DCDC2C DGKB DUSP9 EBF1 EEF1D EGF ENTPD6 EPB41 EPO ESR1 FBRSL1 FCN1 FGFR2 FGFR4 FN3K FOXA2 G6PD GAD2 GALNT5 GAS6 GCK GCKR GFRAL GJD2 GLIS3 GLP1R GPR155 GRB10 GYPE GYS2 HBS1L HHEX HKDC1 HNF1A IGF2BP2 IGFBP7 JAZF1 KANK1 KCNJ11 KCNJ12 KCNQ1 KCNU1 KIF11 KLF4 LCORL LINGO1 LMO1 LMX1B LRRC52 MAD1L1 MAP2K5 MBNL1 MED24 MN1 MNX1 MOB1B MTCP1 MTNR1B MYO5C MYO9B NPY2R NSD1 NUFIP2 PAX4 PCSK1 PEAK1 PEMT PLLP PPARG PPARGC1A PSMD3 QPCT R3HDML RAPGEF4 RARB RASGRF1 REEP3 RFX6 RNF6 RSRC1 SBF2 SIRT3 SLC16A11 SLC1A2 SLC2A2 SLC30A8 SLC38A4 SLC39A11 SMG5 SMIM29 SND1 SPATA31H1 SPRY3 SPTA1 SRRM3 TCEA3 TENT5C TMC6 TMED5 TMPRSS6 UBE2E2 WARS1 WASL YKT6 ZRANB1

Column: 41467_2025_59442_MOESM3_ESM.xlsx-Supplementary_Data_11-Unnamed_5; 41467_2025_59442_MOESM5_ESM.pdf-2-GENE
Genes (18): CDKAL1 CTBP1 FCN1 FOXA2 GALNT5 GCK GCKR GLIS3 GLP1R HKDC1 MNX1 MTNR1B MYO5C PAX4 PCSK1 SLC30A8 SLC39A11 UBE2E2
